Gene lists read by software from the paper's tables and supplementary files (Rummagene). Names were converted to human gene symbols, whatever the organism studied; row order is not kept.

Genes (8): CXCR2, TRIM32, PIDD1, ASTN2, MDM2, INPP5B, GDF15, PCNA
Column: bg4c00124.nxml-Table_1-oligonucleotide

Paper: PMC12006861
